Paper: PMC7991385
Gene lists read by software from the paper's tables and supplementary files (Rummagene). Names were converted to human gene symbols, whatever the organism studied; row order is not kept.

Column: fonc-11-650355.nxml--Gene_markers
Caption: T cell exhaustion, Th17, Tfh, Th1, Neutrophils, Natural killer cell, Th2, and Mast cells (**Table 2**)  The association of SLC1A4 expression and immune markers in GEPIACD8ACD8BCD2CD3ECD19CD79AKIR2DL1KIR2DL3KIR2DL4KIR3DL1KIR3DL2KIR3DL3KIR2DS4CD66bCD11bCCR7T-betSTAT4TNF-α(TNF)GATA3STAT6STAT5AIL13BCL6STAT3IL17APD-1(PDCD1)CTLA4LAG3TIM-3TPSB2TPSAB1CPA3MS4A2HDC
Genes (31): BCL6, CCR7, CD19, CD2, CD3E, CD79A, CD8A, CD8B, CEACAM8, CPA3, CTLA4, GATA3, HDC, IL13, IL17A, KIR2DL1, KIR2DL3, KIR2DL4, KIR2DS4, KIR3DL1, KIR3DL2, KIR3DL3, LAG3, MS4A2, STAT3, STAT4, STAT5A, STAT6, TBX21, TPSAB1, TPSB2
